Gene lists read by software from the paper's tables and supplementary files (Rummagene). Names were converted to human gene symbols, whatever the organism studied; row order is not kept.

Genes (7): CD96, KIR2DL1, KIR3DL1, KIR3DL2, KLRF1, KLRK1, NCR3
Column: fimmu-15-1442673.nxml-Table_1-NK_receptor

Paper: PMC11371580
